Paper: PMC11249794
Gene lists read by software from the paper's tables and supplementary files (Rummagene). Names were converted to human gene symbols, whatever the organism studied; row order is not kept.

Column: PEDM-30-54073.nxml-Table_V-Associated_gene_mutations
Genes (5): NF1, MEN1, PRKAR1A, APC, TP53
